Paper: PMC10275723
Gene lists read by software from the paper's tables and supplementary files (Rummagene). Names were converted to human gene symbols, whatever the organism studied; row order is not kept.

Column: main.pdf-15-Unnamed_0
Genes (11): CH25H EOMES GAPDH IFNB1 ISG15 MX1 MX2 NEUROD2 NEUROD6 SOX2 ZBTB18

Column: mmc4.xlsx-Hierarchical_clustering-Cluster
Caption: 1-1 is shown in Figure S1G, results of hierarchical clustering analysis are shown in **Table S3**  Table S3. Hierarchical clustering of the proteins; related to Figure 2C
Genes (6): C2 C3 C4A C5 C6 C7
